Source: Rummagene, which extracts columns of genes from supplementary tables. Genes are given as human symbols even where the study used another organism, and not in the table's order.

Genes (7): ACTA2, CXCL12, FAP, GAPDH, IL6, MMP11, POSTN
Column: Table1.docx-0-Unnamed_0

Paper: PMC13562231
